Paper: PMC8540907
Gene lists read by software from the paper's tables and supplementary files (Rummagene). Names were converted to human gene symbols, whatever the organism studied; row order is not kept.

Column: plants-10-02048.nxml--Group
Caption: to G11 on the basis of the number and combination of the resistance genes (**Table 3**)  Grouping of the pyramided RILs with more than one resistance geneG1G2G3G4G5G6G7G8G9G10G11
Genes (7): BAG6, GPANK1, PRB3, MSH5, WHR1, CLIC1, C6orf47
